Paper: PMC5800772
Source: Rummagene, which extracts columns of genes from supplementary tables. Genes are given as human symbols even where the study used another organism, and not in the table's order.

Column: v1.xml-Table_3-Target
Genes (8): KDM1A, PRMT5, KDM5B, SUV39H1, PRMT1, EHMT2, DOT1L, EZH2
